Paper: PMC12569036
Source: Rummagene, which extracts columns of genes from supplementary tables. Genes are given as human symbols even where the study used another organism, and not in the table's order.

Column: 41598_2025_Article_20501.nxml-Table_2-Function_name; 41598_2025_Article_20501.nxml-Table_3-No
Genes (8): ATP5PF, F10, F2, F3, F5, F7, F8, F9
